Source: Rummagene, which extracts columns of genes from supplementary tables. Genes are given as human symbols even where the study used another organism, and not in the table's order.

Genes (68): AKAIN1, ALG10B, ARL5B, C20orf141, C4orf33, CA10, CDY1, CNTNAP5, CPXM1, CWC22, DCAF17, DGKB, DLGAP1, ETV1, FAM3D, FOXA1, GALNT8, GBE1, GPR149, HCCS, IBTK, JADE1, KIF2B, LIPI, LRRTM1, LRRTM4, MAGEC2, MALRD1, MDGA2, MID1, MME, NAP1L3, NXPH2, OR8D1, OR8G5, POC5, POTED, PXDNL, RAB3GAP1, RASGRP1, RSL24D1, SCGB1D1, SERPINB4, SH2D1B, SLIT2, SLITRK4, SMOC2, SSTR1, SV2C, TAS2R41, TAS2R60, TBX19, THBS1, THBS2, TLK1, TMEM131, TPBG, TRAM1L1, TRPC4, UBE2E3, UFM1, UHMK1, UNC13C, XCL2, ZAP70, ZKSCAN7, ZNF852, ZRANB3
Column: 12977_2022_596_MOESM5_ESM.xlsx-solo_LTR-Unnamed_2
Caption: between each solo LTR and its putative regulated gene(s) are shown in Additional file **5**  Additional file 5: Table S3. The associations between each solo LTR and its putative regulated gene(s)

Paper: PMC9178832
